Paper: PMC10351902
Source: Rummagene, which extracts columns of genes from supplementary tables. Genes are given as human symbols even where the study used another organism, and not in the table's order.

Column: hci-16-545-s001.pdf-8-Unnamed_0
Genes (16): PRSS27, NPPB, CSN1S1, HAO1, KLK6, DECR1, CTRC, MMP3, MB, IL1R2, CDH5, ITGB2, TEK, GLO1, FABP4, EGFR

Column: hci-16-545-s001.pdf-8-Unnamed_2
Genes (13): GDF15, SERPINA12, GLO1, TGM2, PARP1, PRSS8, TEK, MERTK, LEP, PAPPA, THPO, CCL15, IKBKG
